Source: Rummagene, which extracts columns of genes from supplementary tables. Genes are given as human symbols even where the study used another organism, and not in the table's order.

Genes (39): MAP2K2 IRAG1 KRAS PTPN11 TBX4 NRAS RRAS2 SOS1 NOTCH2 DIAPH1 ABCC8 ACTA2 CCER2 ACVRL1 SHOC2 BRAF NF1 CAV1 KCNK3 MRAS JAG1 RRAS SOX17 BMPR1B BMPR2 PPP1CB RIT1 SOS2 RAF1 CBL ENG LZTR1 SMAD9 PTGIS MAPK1 MAP2K1 GDF2 RNF213 HRAS
Column: 41598_2024_72043_MOESM1_ESM.docx-1-Gene

Paper: PMC11452616
